Paper: PMC13741528
Gene lists read by software from the paper's tables and supplementary files (Rummagene). Names were converted to human gene symbols, whatever the organism studied; row order is not kept.

Column: v1.xml-Table_1-GeneSymbol
Genes (15): ALPL, CYP3A4, ECE1, EPHB4, KIF1B, LGALS3, MFN2, MME, NAMPT, PARK7, PLAT, PLEKHG5, PSMB9, STAT1, STAT3

Column: v1.xml-Table_1-Gene_Symbol
Genes (11): ABCA4, AGL, DBT, ECM1, IL23R, MUC1, RHCE, RHD, TNNI3K, YARS1, ZNF687
